Source: Rummagene, which extracts columns of genes from supplementary tables. Genes are given as human symbols even where the study used another organism, and not in the table's order.

Genes (7): WT1, REN, AGT, EPCAM, ISL1, NPAS2, BMAL1
Column: 41598_2021_3491_MOESM1_ESM.docx-1-Upstream_Regulator
Caption: The antibody detected bands and total protein (from Ponceau stained membrane, see Supplementary Fig. **S2**)  Supplementary Information

Paper: PMC8677787
